Paper: PMC11757659
Gene lists read by software from the paper's tables and supplementary files (Rummagene). Names were converted to human gene symbols, whatever the organism studied; row order is not kept.

Column: 12672_2025_1830_MOESM4_ESM.xls-1-gene
Genes (102): ADRB1, AGER, AGT, AMH, ANGPTL3, ANGPTL5, APOH, ARG2, AVPR1B, C5, CCR10, CD320, CGA, CHGA, CHGB, CORT, CRHR2, CSPG5, EPOR, FGF12, FGF13, FGF14, FGF17, FGF22, FGF9, FIGNL2, FLT3LG, GDF11, GDF7, GDF9, GHR, GHRHR, GIPR, GNRH2, GPER1, GPR17, IFNW1, IL11RA, IL13RA2, IL17D, IL3RA, IL4, IL6R, INSL5, JUND, KCNH2, KL, KLKB1, KLRC2, LIFR, LRSAM1, LTB4R, MAP2K2, MAPT, MASP2, MC1R, MPL, MSTN, MTNR1B, NENF, NPPA, NPR1, NR0B1, NRG2, NRTN, OPRD1, PCSK1, PCSK2, PIK3R2, POMC, PRDX2, PRLHR, PRLR, PRTN3, PSPN, PTGDR2, RABEP2, RLN1, RLN2, RLN3, RXRA, RXRG, SCG2, SEMA3G, SEMA6C, SHC2, SLIT1, SSTR1, SSTR2, TACR1, TAFA1, TAFA2, TAFA4, TMPRSS6, TOR2A, TSHB, TYK2, UCN3, VEGFD, VGF, VIPR1, VTN

Column: 12672_2025_1830_MOESM4_ESM.xls-2-gene
Genes (205): ACKR3, ACKR4, ADM, ADM2, AHNAK, ANGPTL4, APOBEC3C, AREG, B2M, BCL10, BDNF, BIRC5, BMP1, BMP2, BMP4, BMPR1B, BMPR2, BST2, C3, C5AR2, CARD11, CAT, CBLC, CCL13, CCL20, CCL28, CCRL2, CD40, CDH1, CGB5, CGB7, CGB8, CHP1, CLCF1, CLDN4, CMTM1, CMTM3, CMTM6, CMTM7, CSF2, CST4, CTSB, CTSE, CTSS, CX3CL1, CXCL10, CXCL11, CXCL17, CXCL5, CXCL6, CXCL8, CXCL9, DEFB1, DKK1, DUOX2, ECD, EDN1, EDN2, EDNRA, EGF, EGFR, EIF2AK2, EREG, F2RL1, FAM3C, FCER1G, FCGR3A, FGF2, FGF23, FGFRL1, GBP2, GKN1, GREM1, HBEGF, HDGF, HFE, HLA-B, HLA-C, HLA-E, HLA-F, HNF4G, ICAM1, IDO1, IFIH1, IFNAR1, IFNG, IFNGR1, IFNL1, IFNL2, IFNL3, IL11, IL15RA, IL17RE, IL18, IL1R1, IL1R2, IL1RAP, IL1RN, IL20RA, IL20RB, IL22RA1, IL27, IL31RA, IL32, IL4R, IL7, INHBA, IRF1, ISG15, ITGAV, JAG1, JAK1, KITLG, KRAS, LGR4, LHB, LIMS1, LTBP1, LTBP2, LYN, MAPK1, MAPK14, MARCO, MET, MMP9, MR1, MUC4, MX2, NAMPT, NFAT5, NR4A2, NRAS, NRP2, NTF4, OAS1, OLR1, OSMR, PAK1, PDGFC, PDGFRB, PDK1, PIK3CA, PIK3CB, PLAAT4, PLAU, PLAUR, PLSCR1, PLXNA1, PMCH, PML, PPARD, PPARG, PPIA, PPP3CA, PPP3R1, PRDX1, PROK2, PTGS2, PTHLH, RAC1, RAC2, RARG, RELA, RSAD2, S100A6, SDC1, SDC4, SEMA3B, SEMA3C, SEMA4B, SEMA7A, SHC1, SLC11A1, SLURP1, SP1, SPP1, SRC, STAT1, STING1, TCF7L2, TFRC, TGFA, TGFB2, TLR1, TLR3, TNFRSF10A, TNFRSF10B, TNFRSF10D, TNFRSF11B, TNFRSF12A, TNFRSF21, TNFSF10, TNFSF11, TNFSF13, TNFSF13B, TNFSF4, TNFSF9, TRIM22, TRIM5, TYMP, UCN2, UNC93B1, VCAM1, VDR, WNT5A

Column: 12672_2025_1830_MOESM4_ESM.xls-3-gene
Genes (1004): ABCA1, ABCC3, ABCG1, ABCG2, ABHD2, ABHD5, ABL2, ACE, ACKR3, ACO1, ACOT13, ACOT4, ACP2, ACP5, ACSL3, ACSL4, ACTA2, ACTN1, ACTN4, ACVR1, ACVRL1, ADAM10, ADAM8, ADAM9, ADAMTSL4, ADIPOR1, ADM, ADSS1, ADTRP, AEBP1, AGAP3, AGPAT2, AGPAT4, AGR2, AGRN, AGRP, AHNAK2, AIFM2, AK4, ALDH1A2, ALDOA, ALDOC, ALOX5AP, AMDHD2, AMIGO2, AMN, ANG, ANGPTL4, ANKRD28, ANKRD29, ANKRD37, ANPEP, ANXA1, ANXA10, ANXA2, ANXA5, AP3S1, AP5B1, APLN, APLP2, APOC1, APOC2, APOD, APOE, APOL1, APP, AQP9, ARHGAP10, ARHGAP18, ARHGEF11, ARID5B, ARL4A, ARL4C, ARL6IP1, ARL8A, ARLN, ARRDC3, ARRDC4, ASAH1, ASAP1, ASPH, ASPHD1, ASPN, ATF3, ATF5, ATOX1, ATP5ME, ATP5MK, ATP6AP1, ATP6V0D2, ATP6V1F, ATP6V1H, AVPI1, AZI2, B3GNT2, B3GNT7, BACE2, BAG3, BBC3, BCAP31, BCAT1, BCL2A1, BEST1, BEX3, BGN, BHLHE40, BIRC7, BLVRA, BLVRB, BNIP3, BNIP3L, BOLA2B, BRI3, BSG, BTG3, BZW1, C19orf33, C1QA, C1QTNF3, C1R, C1S, C2, C5AR1, C6orf15, CA12, CALCOCO1, CALM1, CALM3, CALR, CALU, CAMK2N1, CANX, CAPG, CAPN2, CAPN8, CAPN9, CAPNS1, CAST, CATSPER1, CCDC80, CCK, CCL13, CCL2, CCL20, CCL7, CCL8, CCN1, CCN2, CCNL1, CCPG1, CCR1, CD109, CD14, CD151, CD163, CD164, CD209, CD276, CD300E, CD44, CD59, CD63, CD68, CD81, CD82, CD83, CD9, CD99, CDC50A, CDCP1, CDKN1A, CEACAM5, CEACAM6, CEBPB, CERCAM, CERT1, CES1, CFAP36, CFD, CFDP1, CH25H, CHI3L1, CHIT1, CHML, CHPF, CITED2, CKAP4, CLCN7, CLDN18, CLDN23, CLDN4, CLDN7, CLEC2B, CLEC5A, CLIC3, CLIP1, CLIP4, CNIH4, CNOT12, COL10A1, COL11A1, COL12A1, COL16A1, COL17A1, COL1A1, COL1A2, COL3A1, COL5A1, COL5A2, COL6A1, COL6A2, COL6A3, COL8A1, COLEC12, COLGALT1, COMP, COMT, CORO1C, COX17, COXFA4L3, CP, CR1, CRABP2, CRACR2B, CREG1, CRIP1, CSF1, CSGALNACT2, CSKMT, CST1, CST6, CSTB, CTBS, CTHRC1, CTSA, CTSB, CTSC, CTSD, CTSE, CTSK, CTSL, CTSZ, CTTN, CXCL1, CXCL14, CXCL16, CXCL17, CXCL2, CXCL3, CXCL5, CXCL8, CXXC5, CYB5A, CYBB, CYP1B1, CYP26A1, CYP27A1, CYP27B1, CYSTM1, DAB2, DARS1, DCN, DCSTAMP, DDIT3, DDX60, DDX60L, DEDD2, DENND11, DENND4C, DEXI, DHRS3, DIO2, DIXDC1, DMXL2, DNAJA4, DNASE2, DRAM1, DSC2, DSTN, DUOX2, DUOXA2, DUSP4, DYNLRB1, EAF1, ECM1, EEPD1, EGLN3, EGR1, EIF2AK2, EIF4EBP1, ELF3, ELL2, ELOB, EMILIN1, EML4, EMP1, EMP3, ENG, ENO1, ENO2, ENTHD1, EPB41L3, EPCAM, EPHX1, EPS8L1, EPS8L3, EPSTI1, EREG, ERO1A, ERRFI1, F3, FABP1, FABP3, FABP5, FAM13A, FAM162A, FAM20A, FAM20C, FBLN1, FBP1, FBXO2, FCER1G, FCGR2A, FCGR2B, FCGR3A, FCHO2, FGFR1OP2, FHAD1, FHL2, FKBP15, FKBP4, FLNA, FLT1, FN1, FNDC3B, FNIP2, FOLR2, FOLR3, FOS, FOSB, FOSL2, FOXQ1, FPR3, FTH1, FTL, FUCA1, FURIN, FUT3, FXYD3, FXYD5, G0S2, GAA, GABARAPL1, GABRP, GADD45A, GADD45B, GADD45G, GALE, GAPDH, GAS1, GBA1, GBE1, GCHFR, GCNT3, GDA, GDF15, GEM, GJB2, GK, GLIPR2, GLMP, GLUL, GM2A, GMPR, GNPTG, GNS, GPA33, GPCPD1, GPD2, GPI, GPNMB, GPRC5A, GPX2, GPX3, GPX4, GRB2, GREM1, GRINA, GRN, GSDMB, GSDME, GSTO1, GUK1, GYPC, H1-0, H2AJ, HCAR2, HCAR3, HCFC1R1, HDLBP, HERC5, HEXA, HEXB, HEXIM1, HILPDA, HK2, HK3, HLA-A, HLA-B, HMOX1, HNMT, HOMER3, HOPX, HP, HPCAL1, HPGD, HS3ST2, HSD17B14, HSD17B4, HSD3B7, HSF4, HSP90AA1, HSP90B1, HSPA1A, HSPA5, HSPB1, HSPE1, HSPH1, HTRA3, ICAM1, ID3, IDH1, IER2, IER3, IER5L, IFI27, IFI27L2, IFI30, IFI44L, IFI6, IFIH1, IFIT1, IFIT2, IFIT3, IFITM10, IFITM3, IFNAR1, IFT172, IGF2R, IGFBP2, IGFBP3, IGFBP5, IGFL2, IL1RAP, IL1RN, IL32, IL3RA, IL4I1, IL6, IL7R, INF2, INHBA, IQGAP1, IRAK1, IRF7, ISG15, ISLR, ITGA2, ITGA3, ITGA5, ITGAM, ITGB1, ITGB4, ITGB5, ITGB6, ITPR3, JAKMIP2, JUN, JUND, JUP, KAZALD1, KCNE1, KCNK1, KCNMA1, KCNN4, KLF4, KLF6, KLHDC8B, KLK10, KLK11, KLK7, KRT13, KRT15, KRT16, KRT19, KRT23, KRT6B, KRT7, KRT8, LAIR1, LAMA3, LAMB3, LAMC2, LAMP1, LAMP2, LAPTM5, LAT, LCN2, LDHA, LEPROT, LGALS1, LGALS3, LGALS3BP, LGALS4, LGMN, LHFPL2, LILRA6, LILRB4, LILRB5, LIPA, LMAN1, LMNA, LOXL1, LPL, LPP, LRP1, LRP12, LRPAP1, LRRFIP1, LSR, LTA4H, LUM, LY6D, LY6E, LYVE1, LZTS2, MACROD2, MAF, MAFB, MAFF, MAL2, MAML2, MAN1A1, MAP1LC3B, MAPK13, MAPK6, MARCO, MATK, MCEMP1, MCFD2, MCOLN1, MCOLN3, MCRIP2, MDK, ME1, METRNL, MFAP2, MFAP5, MFSD12, MGAT1, MGLL, MGST1, MGST3, MIF, MISP, MITF, MLPH, MME, MMP1, MMP11, MMP14, MMP19, MMP2, MMP24OS, MMP8, MMP9, MOB3B, MORF4L2, MPP1, MRAS, MRC1, MROH6, MS4A4A, MSANTD3, MSC, MSLN, MSR1, MST1R, MT1F, MT1H, MT1X, MT2A, MTFP1, MUC1, MUC13, MUCL3, MX1, MX2, MXI1, MXRA5, MXRA8, MYADM, MYEOV, MYH14, MYO1E, MYOF, N4BP1, NAMPT, NBL1, NCEH1, NCF2, NCSTN, NDRG1, NDUFS5, NEK6, NENF, NEU1, NEXN, NFE2L1, NFKBIA, NFKBIZ, NIBAN2, NICOL1, NINJ1, NMB, NNMT, NOL3, NOXO1, NPC1, NPL, NPTN, NQO1, NR1H3, NRP1, NRP2, NT5C3A, NT5E, NTAN1, NUCB1, NUPR1, NUS1, OAS1, OAS2, OAS3, OASL, OLFML2B, OLR1, OPTN, OSCAR, OTOA, P2RX4, P4HA1, P4HA2, P4HB, PADI1, PAM, PAPSS1, PAQR5, PARP12, PARP6, PAX8, PCOLCE, PCOLCE2, PCSK5, PDE4C, PDE4DIP, PDGFRL, PDIA3, PDIA4, PDK1, PDLIM4, PDLIM7, PDPN, PDXK, PDZK1IP1, PERP, PFKP, PGAM1, PGC, PGD, PGK1, PHC2, PHGR1, PHLDA1, PHLDA2, PHLDA3, PHYH, PI3, PIGR, PIK3AP1, PILRA, PIM1, PIP, PKM, PLA2G15, PLA2G7, PLAU, PLAUR, PLD3, PLIN2, PLOD1, PLOD2, PLOD3, PLP2, PLPP3, PLSCR1, PLTP, PLXND1, PMP22, PNCK, POR, POSTN, PPARG, PPDPF, PPIC, PPP1R14B, PPP1R15A, PPP1R15B, PRAP1, PRDX1, PRDX4, PRELP, PRNP, PROCR, PRSS8, PSAP, PSCA, PSD3, PTPN12, PTTG1IP, PYGB, PYGL, QSOX1, RAB10, RAB13, RAB20, RAB25, RAB3IL1, RAB42, RAI14, RALA, RALGDS, RARRES2, RASGEF1B, RBMS1, RBP4, RCN3, RETN, RETREG1, RGCC, RGL1, RHBDD2, RHOB, RHOU, RIGI, RMDN3, RNASE1, RND3, RNF128, RNF13, RNF181, ROMO1, RPN1, RPS26, RPS27L, RRAGD, RRAS, RSAD2, RTN3, RUNX1, RXRA, S100A10, S100A11, S100A13, S100A14, S100A16, S100A6, S100A8, S100A9, S100P, SAA1, SAV1, SCARB2, SCCPDH, SCD, SCGB3A1, SDC1, SDC2, SDC3, SDC4, SDCBP, SDCBP2, SDR16C5, SEC61A1, SEC61G, SEC62, SELENOM, SELENOW, SEMA3C, SERF2, SERINC2, SERPINA1, SERPINB3, SERPINE1, SERPING1, SERPINH1, SFN, SFRP2, SFRP4, SFTA2, SGSH, SH3BGRL3, SH3BP5, SH3GLB1, SHISA5, SIDT2, SIGLEC1, SIGLEC12, SIRPA, SLAMF9, SLC11A1, SLC15A3, SLC16A10, SLC16A3, SLC16A6, SLC17A5, SLC25A19, SLC25A37, SLC26A11, SLC29A1, SLC2A1, SLC2A3, SLC2A5, SLC31A1, SLC38A2, SLC38A6, SLC39A11, SLC39A8, SLC3A2, SLC43A3, SLC44A4, SLC47A1, SLC49A3, SLC6A14, SLC6A6, SLC6A8, SLC7A11, SLC7A8, SLCO2B1, SLFN11, SLPI, SMAD7, SMIM22, SMIM24, SMPDL3A, SMS, SNTB1, SNX10, SOAT1, SOD2, SPAG4, SPARC, SPART, SPATS2L, SPG21, SPIRE1, SPOCD1, SPON2, SPP1, SPR, SPRED1, SPRR1B, SPRR3, SPTAN1, SQOR, SQSTM1, SRC, ST6GALNAC1, STAB1, STAC, STEAP2, STT3B, STXBP2, SULF1, SULT1C2, SYT8, TACSTD2, TAGLN, TAGLN2, TBC1D2, TCEAL9, TCF7L2, TCHH, TDP2, TDRD3, TENT5A, TESK1, TFF1, TFF2, TFF3, TFPI, TFRC, TGFBI, TGIF1, TGM2, THBS1, THBS2, THY1, TIMP1, TIMP2, TLE4, TLR4, TMBIM1, TMBIM6, TMC5, TMEM140, TMEM147, TMEM150B, TMEM176A, TMEM176B, TMEM38B, TMEM45A, TMEM50A, TMEM51, TMEM53, TMEM91, TMEM92, TMPRSS4, TNF, TNFAIP3, TNFAIP6, TNFRSF21, TNFSF14, TNIK, TNNT1, TNS1, TNS3, TNS4, TOM1, TOR1B, TPI1, TPM2, TPM4, TPP1, TPRG1, TPSAB1, TREM1, TREM2, TRIM29, TRMT112, TSKU, TSLIG1, TSPAN1, TSPAN15, TSPAN3, TSPAN4, TSPAN8, TSPO, TTC39B, TTYH3, TUBA1C, TUBGCP2, TXN, TXNIP, TYROBP, UBASH3B, UBC, UBE2M, UBL5, UGP2, UPP1, USP18, VAC14, VAMP4, VAPA, VAT1, VCAN, VDAC1, VEGFA, VEGFB, VIM, VKORC1, VMO1, VMP1, VSIG2, VWA5A, WDR26, WDR86, WFDC2, WFS1, WIPI1, YME1L1, ZBTB4, ZC3H12A, ZCCHC2, ZEB2, ZFAND5, ZFP36L1, ZFYVE16, ZG16B, ZNF267, ZNF281, ZNF331, ZNF395

Column: 12672_2025_1830_MOESM4_ESM.xls-5-gene_id
Genes (90): AGR2, AHNAK2, AK4, ANXA10, ASPHD1, BCL2A1, C6orf15, CAMK2N1, CAPN8, CEACAM5, CEACAM6, CLIC3, COL17A1, CRABP2, CST1, CTSE, CXCL5, EPS8L3, EREG, FCER1G, FCGR3A, FHL2, FOXQ1, FUT3, GALE, GCNT3, GPRC5A, HPGD, IFI27, ITGA3, ITGB4, KCNK1, KCNN4, KLK10, KRT15, KRT16, KRT19, LAMA3, LAMB3, LAMC2, LCN2, LGALS4, LY6D, MAL2, MISP, MMP1, MROH6, MSLN, MST1R, MYEOV, NCF2, NQO1, OASL, OLR1, PADI1, PERP, PHLDA2, PI3, PIGR, PSCA, PYGB, RAB25, RAB42, S100A14, S100A16, S100A6, S100P, SDC1, SDCBP2, SDR16C5, SFN, SFTA2, SLC2A1, SLC44A4, SLC6A14, SLPI, SOD2, SPAG4, SPP1, SPRR1B, ST6GALNAC1, TMC5, TMEM92, TMPRSS4, TNS4, TRIM29, TSPAN1, TSPAN8, VSIG2, ZG16B
